Source: Rummagene, which extracts columns of genes from supplementary tables. Genes are given as human symbols even where the study used another organism, and not in the table's order.

Genes (20): GAST, CR2, PLAU, F2RL2, ITPR3, LCN1, ANGPTL5, MAPK9, PCSK2, GATA4, PDGFA, APLN, SLPI, PGLYRP3, TRIM36, STAT4, KLRD1, TICAM1, S100A7, S100A7A
Column: BMRI2022-7413535.nxml--ID
Caption: outcomes. Then, a list of 21 prognosis-related DEIRGs for subsequent signature construction was obtained (**Table 1**)  Prognosis-related IRGsS100A7S100A7ALCN1CR2STAT4GASTANGPTL5TRAV39F2RL2PGLYRP3KLRD1TRIM36PDGFASLPIPCSK2APLNTICAM1ITPR3MAPK9GATA4PLAU

Paper: PMC9803573
